Paper: PMC9461201
Gene lists read by software from the paper's tables and supplementary files (Rummagene). Names were converted to human gene symbols, whatever the organism studied; row order is not kept.

Column: 12916_2022_2489_MOESM4_ESM.xlsx-Epithelial_cell_MarkerGenes-Gene
Caption: Fresh tissue from the tubal fimbriated end from **3**  Additional file 4: Table S2. Top 100 marker genes of fibroblast, T cell, monocytes and blood vessel endothelium
Genes (98): CLU, CLDN3, CIMAP3, MUC16, LCN2, DYNLRB2, SLC40A1, CKB, MORN2, CFAP276, AGR3, KLF5, CAPS, OVGP1, RHEX, SLC34A2, BIRC3, AGR2, TSPAN1, CXCL1, CFAP90, FOLR1, FXYD3, CIMIP1, TXN, FAM107A, CFAP157, PSENEN, PTPRF, PDK4, PRDX5, LYPD1, TACSTD2, SLPI, CLDN4, TSTD1, FOXJ1, DDR1, CCDC146, PERP, MUC1, LAMC2, SPINT2, KRT7, TFF3, ASS1, ERP27, CFAP144, SCGB1D2, CRISP3, ASRGL1, KRT18, WFDC2, CD24, BCAM, MSLN, ELF3, KRT8, SMIM22, SERPINA3, SOX17, SNTN, RNASE1, ZMYND10, ITPKC, DMKN, CCL2, CLDN1, CCDC170, SCGB1D4, UGT2B7, SCGB2A1, RSPH1, MMP7, C19orf33, TSPAN3, AK1, PAX8, HMGN3, CLDN7, GSTP1, PIERCE1, FBXO21, HOATZ, TPPP3, MT-ND4, KRT19, TMEM190, GAS6, EPCAM, CXCL2, SLC44A4, PLPP2, PKP2, TNFAIP2, CETN2, SPMIP6, CIMAP1B

Column: 12916_2022_2489_MOESM4_ESM.xlsx-ALl_marker_genes_list-Table_S3_Top_100_marker_genes_of_fibroblast_T_cell_monocytes_and_blood_vessel_endothelium
Caption: Fresh tissue from the tubal fimbriated end from **3**  Additional file 4: Table S2. Top 100 marker genes of fibroblast, T cell, monocytes and blood vessel endothelium
Genes (389): ID3, SERPINA1, PTPRC, CORO1A, IL2RG, CD37, SPOCK2, SH2D2A, LAPTM4A, DKK3, APOLD1, CHRDL1, LCK, C1QA, TGM2, IGFBP5, EFEMP1, IL1B, ARHGDIB, EMB, SFRP4, SELENOM, CLEC7A, GZMK, TFPI, RILPL2, ITGB2, CSTA, RARRES2, IGFBP7, KLF4, FLT4, S100A4, IGFBP3, PPIF, HMOX1, LAMA2, ACTA2, G0S2, C5AR1, PDGFRA, ZFP36L2, MMP19, HERPUD1, CCL4, HYAL2, TPM2, CALCRL, IGSF6, MS4A6A, HLA-DPA1, S100A8, NLRP3, LCP1, CTSK, TIE1, NRP2, HCLS1, CTSW, CLDN5, EDNRB, RAB11A, MYH11, C1QB, IL7R, HLA-DQA1, B2M, GZMB, CLEC14A, COL1A1, CTSB, MS4A7, CALD1, TFPI2, FSCN1, DPT, SHC1, C11orf96, ADIRF, TPM1, NNMT, PLEK, STOM, GPM6A, APP, S100A9, MFGE8, LYVE1, EVL, EMCN, NHERF2, CRISPLD2, KLRB1, AEBP1, THBS1, SERPINF1, TM4SF1, CYBB, C1S, FBLN1, TAGAP, GIMAP7, HLA-B, AREG, IL32, SOD3, APOE, CD163, C1QC, CD53, ROBO4, FCGR2A, LRATD1, GNG2, ECSCR, MYLK, CDH5, INSIG1, A2M, CD8A, MT1X, FOSB, PRF1, RAC2, RASD1, GZMA, CNKSR3, KLRD1, GJA1, NKG7, ID2, SPTBN1, CD3D, FABP5, CCL21, ZFP36, PTPN22, SRGN, PLAUR, CD69, PTGDS, CD2, TBXAS1, PDE2A, SPARCL1, FAM177A1, CRIP2, MYC, HLA-DMA, SYTL3, FOS, LTB, CCN1, RAMP2, KANK3, TSC22D3, RPS29, ARPC1B, GNG11, WIPF1, TSPAN7, LILRB4, CCL4L2, SPI1, CD59, NR4A1, LEPROTL1, BCL2A1, CD248, SH3BGRL3, SGK1, TCF4, CNN1, ALOX5AP, FXYD1, JUN, CLIC3, GPR65, RGS2, GSN, MTUS1, CXCR4, PARP8, HLA-DPB1, PPFIBP1, DUSP2, POSTN, AKAP12, CSRP1, RNASET2, SMAD1, RAMP1, SEPTIN1, STK17B, KLF9, HSPB6, FHL1, MFAP4, CALHM6, RHOJ, OLR1, COL6A3, RGS16, CXCL16, FGL2, ADAMTS4, FTH1, HLA-DRA, CTSS, PGM5, VIM, IKZF1, MT2A, MXRA8, CRYBG1, RGS1, IGFBP4, TUBA4A, LST1, HLA-DRB1, EGFL7, CPVL, PLD4, CAV2, ZNF331, TFF3, OGN, CD96, THBD, TM4SF18, HLA-A, NBL1, FPR1, CD247, HCST, RCAN1, TIMP3, FYB1, RNF125, ETS1, SPARC, DDIT4, CYTIP, LUM, ALDH1A1, PSAP, BTG2, GIMAP1, COL6A1, FTL, PKHD1L1, MDK, VCAN, SFRP1, CD52, GEM, FXYD6, OLFML3, LSP1, SNCG, CXCR6, ARL6IP1, CNN3, CD8B, NFKBIZ, ADH1B, CD14, IGFBP6, ISLR, COL1A2, LAPTM5, ACAP1, CCL14, JUNB, SLA, CREM, LTBP4, F3, LRP1, LGALS1, SOCS3, CAV1, PLPP3, ARHGAP9, ARPC3, BTG1, NPC2, MYL9, CCL3L1, S100A10, HS3ST1, XCL2, EMP1, FCGBP, PRSS23, FCN1, TREM2, TAGLN, DIPK2B, ARL4A, AIF1, APOD, EGR1, PROX1, GRN, PHLDA1, ARHGAP29, CCL5, WARS1, CSF1R, PODN, RGS10, CYBA, BST2, RELN, GZMH, PECAM1, SERPING1, KLF2, GPR183, C7, TYROBP, HLA-C, HLA-DMB, SAT1, SAMSN1, FCER1G, RARRES1, EFHD1, MGST2, LAYN, HLA-E, PTPRCAP, LYZ, CST7, MGP, GZMM, HLA-DRB5, MMRN1, SARAF, XCL1, SLC11A1, DBI, C1orf162, HES1, ACSL1, HLA-DQB1, TGFBR2, DUSP4, ANGPT2, ELK3, S1PR1, CD3E, CD48, ID1, APOC1, COTL1, NRN1, CAVIN2, OSR2, CD3G, PTGER4, RAB31, SEMA6A, DCN, FYN, CXCL8, CCDC80, HOPX, CST3, FN1, ADAMTS1, STK4, CD68, CD9, CAPG, CD74, SMOC2, COL6A2, GPNMB, CD83, EREG, GNLY, CD7, ADGRE5, LOX, RUNX3, CCL3, RNASE6

Column: 12916_2022_2489_MOESM6_ESM.xlsx-Table_S5-Table_S5_The_ROE_of_all_TFs_in_BRCA1_and_Normal_sample
Caption: SNAI1, SNAI2, ZEB1, and TWIST2 (chi-squared test FDR < 0.1, Fig. 3G and Table S**5**)  Additional file 6: Table S5. The ROE of all TFs in BRCA1 and Normal sample
Genes (6): ZEB2, TWIST2, SNAI1, SNAI2, TWIST1, ZEB1
